Paper: PMC8050352
Source: Rummagene, which extracts columns of genes from supplementary tables. Genes are given as human symbols even where the study used another organism, and not in the table's order.

Column: fimmu-12-636614.nxml--Gene_markers
Caption: using the TIMER ( Figure 6 and Table 3 ) and GEPIA databases ( **Table 4**)  Correlation analysis between CCL14 and marker genes of immune cells in GEPIACD8BCD3DCD3ECD2CD19CCL2IRF5BDCA-1/CD1CBDCA-4/NRP1T-bet/TBX21STAT4CXCR5CTLA4
Genes (10): CTLA4 STAT4 CD3D CD2 CD3E CD19 IRF5 CD8B CCL2 CXCR5
